Paper: PMC11455910 (part 4 of 4)
Gene lists read by software from the paper's tables and supplementary files (Rummagene). Names were converted to human gene symbols, whatever the organism studied; row order is not kept.

Column: 18_2024_5418_MOESM1_ESM.xlsx-Table_S5-Unnamed_10
Genes (60): ABCC3 ACP5 ACSM1 ALDH3B2 APOF B3GNT3 BCL3 CEACAM6 CEBPD CFTR CH25H CIMAP1B CLDN4 CLDN8 COL22A1 CPM DUSP5 FAM3D FLRT3 FUT2 GJB4 GPRC5A HOXD10 HOXD11 HOXD9 HSH2D IFITM10 IL7R JUNB KCNK1 KRT13 LRG1 MUC3A OLFM4 PCDH8 PLA2G2A PLAAT4 PRSS22 RHOV RNF157 SERPINA3 SLA SLC26A4 SMIM22 SMPD3 SNCAIP SOCS3 SOHLH2 TACSTD2 TBC1D10C TBX21 TGM1 THEMIS2 TMC5 TMEM178A TMEM92 TNS4 TYMP WNT7B ZG16B

Column: 18_2024_5418_MOESM1_ESM.xlsx-Table_S5-Unnamed_16
Genes (34): ADGRB3 ADGRD1 AKAP12 ANGPT1 ANGPTL1 ANK2 BCHE BMP7 CCDC80 CD300LG DCN EPHB1 FHOD3 FLNC HSPB3 JCAD JPH4 KCNJ3 LMO3 LRRN3 LUM MAMLD1 MAP1A OR51E1 P2RX1 PHYHIPL PITX2 PLCL1 RAB9B SCN4A STAC SYNPO2 TBX4 TMEFF2
